Paper: PMC8073039
Gene lists read by software from the paper's tables and supplementary files (Rummagene). Names were converted to human gene symbols, whatever the organism studied; row order is not kept.

Column: microorganisms-09-00876.nxml--Gene
Caption: cytokine-related transcripts in infected vs. uninfected cells also revealed a pattern of predominant downregulation (**Table 4**)  Differentially expressed cytokine-related transcripts. AV3 cells incubated with enterovirus strains obtained from cases of autoimmune thyroid disorders vs. AV3 cells incubated with a virus-free medium from controls without evidence of thyroid autoimmunityEGR1CXCL2EGR2CEBPBSOCS3LIFPDGFBIL6IL20TGFB1IL1BGPICCL2 (MCP1)IL18
Genes (5): IFIH1, IKBKB, IKBKE, IKBKG, STING1
